Gene lists read by software from the paper's tables and supplementary files (Rummagene). Names were converted to human gene symbols, whatever the organism studied; row order is not kept.

Genes (46): CCL5 MMP3 PLAU PIK3CG BMP2 DHFR SELE PDE5A PLK1 KIF11 MELK MMP1 PIK3CA HMOX1 TAP1 CA2 PGF AKR1B1 EGFR FLT1 SOD2 UAP1 TYMS CTSK MME CHEK1 CASP1 MAOA AURKA C1S MMP9 PTGER4 STS PLAT AKT1 ISG20 NR3C2 PIK3CD PIK3CB AKR1C2 AKR1C1 AKR1C3 CCNA2 IGF1R SORD PNP
Column: TEMI_A_2440490_SM1964.xlsx-46hubgene-Unnamed_0

Genes (10): CCNA2 EGFR MMP9 MMP3 CHEK1 MMP1 IGF1R PIK3CA SELE AKT1
Column: TEMI_A_2440490_SM1963.xlsx-Fig_4G-Unnamed_2

Paper: PMC11660446
